Source: Rummagene, which extracts columns of genes from supplementary tables. Genes are given as human symbols even where the study used another organism, and not in the table's order.

Genes (17): ARRDC3 DNAJC14 NIPAL1 TAOK1 FABP3 C4orf46 AMER1 PARM1 KIF1B PCDH17 MYLK ZFP36L1 COL5A1 PDHB BLCAP FRMD4B SNX33
Column: fnut-08-652192.nxml--Human_GeneID
Caption: genes which were also differentially expressed in response to diet in the corresponding tissues (**Table 2**)  Differentially expressed miRNAs and putative target genes in the PFC and VAT of Sprague Dawley rats fed dietary whole egg vs. caseinaARRDC3AMER1BLCAPMYLKFABP3TAOK1PCDH17FRMD4BKIF1BC4orf46COL5A1ZFP36L1NIPAL1PDHBSNX33PARM1DNAJC14

Paper: PMC8141817
